Paper: PMC7859521
Source: Rummagene, which extracts columns of genes from supplementary tables. Genes are given as human symbols even where the study used another organism, and not in the table's order.

Column: Data_Sheet_1.docx-0-Gene
Caption: however, none of these factors showed significant correlation with YAP expression in BA patients (**Supplementary Table 2**)  Correlation between liver injury serum parameters and YAP expression in BA patients  Click here for additional data file
Genes (9): AMOTL2 NEDD9 CCN2 CCN1 KLF5 YAP1 ANKRD1 ANXA3 PALMD
